Source: Rummagene, which extracts columns of genes from supplementary tables. Genes are given as human symbols even where the study used another organism, and not in the table's order.

Genes (8): DSP TMEM43 PKP2 JUP TGFB3 DSC2 RYR2 DSG2
Column: cmc-7-2013-097.nxml--Gene
Caption: form of the disease, with autosomal dominant inheritance, also called ARVC/D type 846 (See **Table 2**)  Different types of ARVD/C and its geneticsTGFB3RYR2?TMEM43DSPPKP2DSG2DSC2JUP

Paper: PMC3667685
